Paper: PMC10351112 (part 1 of 2)
Source: Rummagene, which extracts columns of genes from supplementary tables. Genes are given as human symbols even where the study used another organism, and not in the table's order.

Column: 40001_2023_1207_MOESM7_ESM.xlsx-Sheet1-Table_S4_The_summary_of_differentially_altered_genes_between_HPV-positvie_and_HPV-negative_groups_
Caption: (P \documentclass[12pt]{minimal} \usepackage{amsmath} \usepackage{wasysym} \usepackage{amsfonts} \usepackage{amssymb} \usepackage{amsbsy} \usepackage{mathrsfs} \usepackage{upgreek} \setlength{\oddsidemargin}{-69pt} \begin{document}$$<$$\end{document}< 0.05) (Additional file **7**)  Additional file 7: Table S4. The summary of differentially altered genes between HPV-positvie and HPV-negative groups
Genes (54): NRAS, CYSLTR2, EPS15, BCL9, PRRX1, MYCL, H3-3A, MDM4, DICER1, TPR, CASP9, PRCC, PBX1, ID3, FH, THRAP3, TPM3, BTG2, JAK1, CAMTA1, NSD2, RAD21, LCK, ATP1A1, FCRL4, AKT3, LMNA, SDHB, MUC1, PAX7, PRDM16, NTRK1, DDR2, RECQL4, ARNT, SDHC, ERCC2, TAL1, MPL, RGS7, AR, CDKN2C, CSF3R, CCNC, MTOR, RB1, RPL5, ELK4, TNFRSF14, MUTYH, S100A7, MLLT11, SFPQ, PRDM2

Column: 40001_2023_1207_MOESM6_ESM.xlsx-1_CNV-Amplification-Unnamed_8
Caption: total of 5719 CNVs were identified in the 59 PCa samples, including 2358 amplifications (52**6**)  Additional file 6: Table S3. CNV information in our cohort. Related to Fig. 3
Genes (15): RPL7, STAU2, GDAP1, UBE2W, SBSPON, TERF1, TRPA1, JPH1, PI15, C8orf89, ELOC, LY96, TMEM70, KCNB2, RDH10

Column: 40001_2023_1207_MOESM6_ESM.xlsx-1_CNV-Amplification-Unnamed_9
Caption: total of 5719 CNVs were identified in the 59 PCa samples, including 2358 amplifications (52**6**)  Additional file 6: Table S3. CNV information in our cohort. Related to Fig. 3
Genes (5): MBD3L4, ZNF557, MBD3L3, MBD3L5, MBD3L2

Column: 40001_2023_1207_MOESM6_ESM.xlsx-1_CNV-Amplification-Unnamed_15
Caption: total of 5719 CNVs were identified in the 59 PCa samples, including 2358 amplifications (52**6**)  Additional file 6: Table S3. CNV information in our cohort. Related to Fig. 3
Genes (14): HNRNPCL3, PRAMEF8, HNRNPCL2, PRAMEF26, PRAMEF15, PRAMEF33, PRAMEF27, PRAMEF25, PRAMEF18, PRAMEF13, HNRNPCL4, PRAMEF22, PRAMEF5, PRAMEF6

Column: 40001_2023_1207_MOESM6_ESM.xlsx-1_CNV-Amplification-Unnamed_18
Caption: total of 5719 CNVs were identified in the 59 PCa samples, including 2358 amplifications (52**6**)  Additional file 6: Table S3. CNV information in our cohort. Related to Fig. 3
Genes (17): MRPL21, MRGPRF, LRP5, FGF19, ANO1, LTO1, CPT1A, TPCN2, FGF4, TESMIN, MRGPRD, IGHMBP2, FGF3, MYEOV, CCND1, PPP6R3, GAL

Column: 40001_2023_1207_MOESM6_ESM.xlsx-1_CNV-Amplification-Unnamed_20
Caption: total of 5719 CNVs were identified in the 59 PCa samples, including 2358 amplifications (52**6**)  Additional file 6: Table S3. CNV information in our cohort. Related to Fig. 3
Genes (45): CDC42EP1, SSTR3, CIMIP4, SH3BP1, MYH9, ELFN2, LGALS1, NOL12, APOL3, RBFOX2, TXN2, CARD10, C1QTNF6, APOL6, CSF2RB, TST, MFNG, LGALS2, CYTH4, KCTD17, NCF4, GGA1, PDXP, LARGE1, HMOX1, HMGXB4, IL2RB, EIF3D, MPST, APOL1, TRIOBP, TMPRSS6, IFT27, APOL2, RASD2, CACNG2, APOL4, MB, RAC2, FOXRED2, TOM1, MCM5, PVALB, APOL5, ISX

Column: 40001_2023_1207_MOESM6_ESM.xlsx-2_CNV-Deletion-Unnamed_4
Caption: total of 5719 CNVs were identified in the 59 PCa samples, including 2358 amplifications (52**6**)  Additional file 6: Table S3. CNV information in our cohort. Related to Fig. 3
Genes (22): ZSCAN22, RPS5, ZNF417, ZSCAN1, RNF225, ZNF274, ZNF132, ZNF837, ZNF606, ZNF324B, ZNF135, ZNF497, ZNF8, ZNF256, ZNF324, C19orf18, ZNF544, ZSCAN18, ZNF329, ZNF418, ZNF584, A1BG

Column: 40001_2023_1207_MOESM6_ESM.xlsx-2_CNV-Deletion-Unnamed_8
Caption: total of 5719 CNVs were identified in the 59 PCa samples, including 2358 amplifications (52**6**)  Additional file 6: Table S3. CNV information in our cohort. Related to Fig. 3
Genes (1967): SLC44A5, CDC73, PADI6, CNN3, LAMC2, STX12, PRG4, INPP5B, ITPKB, SYTL1, MRPS15, FMO4, TLCD4, GADD45A, CDC20, UQCRH, SLAMF7, S100A5, FNDC10, BCAS2, ELAVL4, POU3F1, GPR52, OR13G1, RNF223, SLC22A15, C1orf141, PADI4, RAB4A, PDZK1IP1, SFN, SRGAP2C, THEM4, TMEM35B, PDIK1L, GPR3, EFHD2, ZYG11B, SMCP, KCNJ9, TNFAIP8L2-SCNM1, S100A10, GPATCH3, KCNC4, RPS8, C1QTNF12, SLC45A1, TOMM20, TXNIP, ILDR2, KLHL17, NFIA, PTPN22, DENND2C, ATP1B1, GSTM2, COLGALT2, RUMY1, HAO2, MFN2, SELP, ZNF687, FPGT-TNNI3K, CYP4B1, CCDC190, SPRR2A, OR4F29, KIF21B, DTL, HES5, ZC3H11A, TRNP1, KIRREL1, GON4L, OR2W3, P3H1, OTUD3, UBE2Q1, FAM229A, ZNF683, CEP350, CCDC28B, DMBX1, RGS4, OR6Y1, WDR3, CDCP2, CTNNBIP1, LRIG2, CNR2, LCE1F, TNR, ADAMTSL4, MEX3A, SIKE1, ANGPTL1, S100A3, SPATA6, JMJD4, SLC39A1, TNN, DMRTB1, MYOC, PHF13, NBPF6, PMF1-BGLAP, NSL1, GJA4, KHDC4, HYI, EXOC8, LTAP1, INTS3, LMOD1, CTSK, PRRX1, DPH5, DHDDS, EPHA8, GRHL3, CNIH3, PDPN, NTMT2, DDI2, DHX9, EDN2, PLD5, THAP3, USP24, OR2G3, HYDIN, FMOD, SPRR1A, IFI44L, CELSR2, DESI2, CFAP45, KMO, PIGM, ELAPOR1, UROD, HCN3, SLC5A9, KCNA2, BRINP2, SZRD1, COA6, MYOM3, KCNA10, CORT, DDX20, ACTA1, MCOLN2, DENND4B, ARID4B, TEDDM1, IARS2, H3-4, CENPL, GSTM4, TMCO4, ZNF692, SMYD3, FHL3, KISS1, PADI1, OR10K1, PGM1, DPT, FDPS, RASSF5, LRRC39, C1orf56, FNDC5, ST3GAL3, CELA2B, MRPL9, KIF17, HNRNPCL3, TAGLN2, THBS3, FOXD2, INTS7, LDLRAD2, IGSF9, C1QA, AIM2, SCAMP3, PADI2, APOA2, ENSA, TSNAX, SLC16A4, PLEKHG5, CELA3B, ZMYM6, SAMD11, MTHFR, DIRAS3, OR2T4, CROCC, ESRRG, PALMD, DRAM2, PGLYRP4, IGSF8, TRIM46, MUC1, B3GALNT2, SNAP47, ADAM15, COL16A1, PTPRC, GPR157, UTS2, UBE4B, URB2, PPIAL4C, LIN9, MTFR1L, TRIM33, MPC2, CLCC1, DPH2, C1orf146, ZC3H12A, PRR9, CD1E, IGSF21, GPATCH2, NR5A2, CACHD1, TARDBP, GPR37L1, RC3H1, WNT3A, ERO1B, PIK3CD, DNAI3, PPP1R12B, NKAIN1, TUT4, RGS21, RBBP5, SMIM1, SDC3, CLSPN, EIF2B3, CTRC, MAN1A2, SPAG17, RASAL2, SAMD13, RHEX, WNT9A, OMA1, AKNAD1, HTR6, C1orf198, CEP170, SNX27, MIB2, CRP, CYB561D1, RORC, LYST, NECTIN4, KIAA0040, RGS2, METTL13, PABPC4, HP1BP3, C1orf52, ZDHHC18, BLZF1, PRAMEF18, NEK2, RIMKLA, RNF11, ADAMTS4, HCRTR1, TSLIG1, ZNF670, ADGRL2, KPLCE, SELL, FCRL2, AVPR1B, SOX13, PTPRU, SYT14, CFAP126, NPHS2, MMACHC, PFDN2, NADK, PIP5K1A, FAM151A, SPATA46, SRSF4, ETNK2, ZNF697, HEYL, HNRNPCL2, TMEM278, TRIT1, PATJ, DNALI1, GLUL, CD244, TTC13, SELENON, NSUN4, CDC14A, GOLT1A, TMCO2, OR2B11, ALDH9A1, C4BPB, EXO1, MPL, FIRRM, S100A7, KCNQ4, SCYL3, TTC39A, OR2M4, GBP3, FUCA1, ZMYND12, NBPF11, STIL, TSACC, RUMY4, CTSS, ICMT, CR2, TTC4, MARCKSL1, PRKACB, FCGR1A, CCDC18, TTC24, LAMTOR5, OR2T10, CIART, ZCCHC17, MAGOH, CLCA1, GLMN, PRCC, KLF17, VAMP4, GPATCH4, MINDY1, ATXN7L2, TBX15, BATF3, ADPRS, TTC22, SVBP, COL11A1, DNASE2B, MTOR, UFC1, RHBDL2, NBPF9, FMO1, HRNR, RNF186, ELOA, PRAMEF27, DCDC2B, GARIN4, TTF2, TAF5L, SRGAP2B, EGLN1, LEFTY2, IVL, EEIG2, FGGY, OR2T6, LRRC52, OLFML2B, GOLPH3L, ENTREP3, LCE3C, ATAD3C, ZMYM1, ALG6, LPAR3, LAMC1, SPATA1, SMYD2, GNAT2, ZSWIM5, MRPL37, MACF1, TAF13, SH2D5, PRAMEF1, OSCP1, ATP2B4, ARPC5, RAB3GAP2, LBR, AMY1C, OR2L3, TMEM61, TCHHL1, KLHDC7A, CALML6, MAEL, AP4B1, HOOK1, RPRD2, PRKCZ, PUM1, XKR8, S100A13, CCDC24, FBXO2, FCGR2B, VANGL2, FAF1, BECN2, MYBPHL, S100PBP, DRAXIN, DUSP12, SEC16B, LURAP1, LRRC41, MED18, TMEM52, FAM131C, WRAP73, CYP4Z1, TNFSF18, ASPM, PPIAL4E, FABP3, F5, ARF1, ACBD6, REN, ZFP69, SLC35E2B, THEMIS2, FAM163A, IVNS1ABP, FNDC7, ADSS2, RNF187, TMEM82, NGF, H3-3A, TADA1, FAM167B, EFNA1, CCSAP, DNAJC8, RABGAP1L, FOXJ3, CACYBP, NID1, FCER1G, GJB5, CEPT1, PRSS38, SOAT1, AGL, OVGP1, HSPB7, KIF14, PANK4, NTRK1, ANKRD35, SCNN1D, FCRL3, LCE2A, MASP2, RAB25, USP21, TOR3A, STRIP1, NOS1AP, RAB13, GBP7, ZBTB48, ATF6, YIPF1, EPB41, ACADM, ZZZ3, PI4KB, ARHGEF2, MICOS10, OSBPL9, LRRC42, PDE4DIP, HFM1, RPL5, SSR2, TBCE, S100A14, HHAT, KLHL20, IER5, ANKRD13C, NTPCR, ORC1, FOXE3, INSL5, CD2, LDLRAP1, RHCE, OR6K2, PIK3C2B, ZNF672, H2AC20, RHOU, EIF3I, SPRR2E, CD1D, CAPN2, TOE1, C1orf74, OR10Z1, TRIM17, XCL2, BLACAT1, NUCKS1, TMEM200B, PLA2G2D, GPSM2, SRRM1, DNTTIP2, KPRP, SCNM1, F13B, TM2D1, ARMH1, ERICH3, SLC25A44, NAXE, FCGR2C, SLC6A9, SLC35D1, CR1L, MIER1, ANXA9, C1orf162, GBP6, PGLYRP3, AQP10, OR2T33, CASQ2, OR10J1, HES4, SNRNP40, PPP1R8, JUN, XCL1, LRRIQ3, ZNHIT6, NEXN, CNTN2, LYPD8, NPL, SUCO, POU5F1B, FBXO44, TSTD1, UBAP2L, EPHA10, BCL2L15, ARHGEF19, NLRP3, GFI1, SRGAP2, DEGS1, SSU72, CD1A, LRP8, ST7L, LMX1A, MAP3K21, NBPF4, MXRA8, GPR161, FPGT, ALDH4A1, MIA3, GJA9, SYF2, MSTO1, CD58, GUK1, C1orf226, RBP7, LRRC47, SLFNL1, TPM3, SZT2, CHI3L1, OXCT2, LEPROT, RNF19B, LRRC8B, LMO4, F11R, S100A1, NOC2L, RBBP4, OR2T29, DISC1, RABGGTB, SLC19A2, ST6GALNAC5, SPRR2B, CIMAP3, NDUFS2, HSD3B2, GLRX2, CD1B, SERPINC1, PHACTR4, TRMT13, PLEKHA6, PSEN2, CSRP1, APCS, LCK, TMCC2, B3GALT6, MUTYH, NOL9, CTSE, RCOR3, MYSM1, CFAP57, FCRL4, PPIAL4G, ADGRB2, AMIGO1, PIGC, NBPF3, PRAMEF8, HDGF, WNT2B, GRIK3, CLCNKA, C1orf35, FAM76A, TP73, GALE, KANK4, PTCH2, EFCAB14, ILF2, SORT1, EMC1, SEMA6C, ERRFI1, PRAMEF26, SPOCD1, OR2G6, CAMK1G, PPFIA4, RPL11, CLK2, MRTO4, AMY2A, RNASEL, ZBTB37, KLHL21, GABRD, LCE3D, PYGO2, C1orf185, TMEM183A, SYPL2, CD84, PRAMEF15, H2AC25, EVI5, CREG1, SPATA45, QSOX1, GBP5, SMG7, FAM20B, KLHDC9, VSIG8, TLR5, TAL1, AK4, RUSC1, DISP1, MAP10, NUP133, AZIN2, UTP25, COL24A1, SLC50A1, SPRR4, PARP1, GCSAML, OR2T27, RIMS3, PRAMEF7, PFKFB2, OR6P1, EDARADD, RPAP2, OR6K3, MAN1C1, CD101, RNF2, KCNA3, PLK3, HES2, BTBD19, RCSD1, SDF4, RAB42, ALX3, PHC2, SYT6, MMEL1, KIF1B, ZNF678, CEP104, USH2A, RPE65, CREB3L4, WASF2, TIE1, NIBAN1, TXLNA, NDUFS5, KCNT2, RPS6KC1, EVA1B, RRP15, THRAP3, POU2F1, RAB7B, RRAGC, ARHGAP29, ZRANB2, DCAF6, KCNK2, AGO4, PTP4A2, SPATA21, SLC25A33, TEX35, ZBTB40, NOTCH2, HNRNPR, AUNIP, CD55, ATAD3B, SWT1, WNT4, BRINP3, PIGR, CFHR2, TRIM58, RBMXL1, SRP9, RALGPS2, SHISAL2A, YARS1, PRAMEF25, RLF, PSMD4, HSD17B7, UBR4, PEAR1, MATN1, SMAP2, TAF12, INTS11, OR2AK2, OR2L13, ARNT, CRTC2, SRM, SLC25A24, GPN2, TRIM45, PRAMEF2, TMEM201, MOB3C, S100A2, PPIAL4D, FRRS1, CD48, BCAN, USP33, TYW3, IL12RB2, C8B, ACAP3, H2BC26, KNCN, PRRC2C, FOXO6, INSRR, SMIM12, TRABD2B, SF3B4, RAD54L, MSH4, MROH9, UBIAD1, ODR4, TRAF3IP3, OR14C36, FCRL6, PLOD1, NCF2, NBPF14, DUSP23, ZP4, HTR1D, EXO5, OR4F16, CLCA4, LSM10, RPL22, PPOX, PTBP2, CACNA1S, PAQR7, OR2T5, ATF3, GPHRA, FLVCR1, PMF1, TP53BP2, CCDC27, IRF2BP2, EPS8L3, PAQR6, KLHDC8A, ECHDC2, METTL18, ITLN2, CYP4A11, SYDE2, DDX59, TENT5C, RPTN, TAS1R1, H6PD, PPT1, PLPPR4, TNFRSF18, FLG2, ACKR1, FSAF1, NCMAP, DNAJC16, CD53, GJA5, GORAB, RNPC3, TMEM234, CLCA2, CDC7, LACTBL1, DEDD, NBPF10, GNG12, PKP1, IKBKE, PMVK, TRAF5, ANKRD45, AGBL4, MTR, PTPN14, LYPLA2, NES, IQCC, PIK3R3, TMEM54, MT1HL1, TNFRSF8, PCP4L1, RNF115, MAP7D1, CTPS1, TFB2M, PGD, CYB5R1, TGFB2, NASP, LINGO4, UCK2, AGT, MOV10, TMEM53, PINK1, RGSL1, RHD, IFI44, BSND, IFT25, CD34, FCRLA, SSX2IP, KCNJ10, CHD1L, CDK18, ENO1, ALPL, C1orf115, KDM5B, EXTL2, ZNF648, BOLA1, SKI, SLC35F3, UAP1, ATG4C, BEND5, HMGCS2, PITHD1, CC2D1B, H3C13, OR6N1, IL19, COX20, TMEM240, SRSF11, HIPK1, ECE1, AGTRAP, PER3, EBNA1BP2, GJC2, CHIA, OPTC, ATP1A4, PRDX1, TMEM79, CFAP276, TNFRSF9, IFI6, PEF1, HMCN1, KDM1A, H2BC18, ZFP69B, ASAP3, C1orf50, OR2M7, SELENBP1, GPA33, SIPA1L2, CASQ1, OR10R2, RAB3B, RGS13, FMO2, CD247, SLC41A1, NFYC, LRIF1, TNNT2, GPX7, SERTAD4, LUZP1, CENPS-CORT, YOD1, DFFA, HORMAD1, TATDN3, MAGI3, TRMT1L, MAST2, CAPN9, FLAD1, GGPS1, AMPD1, AGMAT, OPN3, RGS18, TRIM63, MICOS10-NBL1, GBA1, KLHL12, MROH7, PRAMEF14, LAMTOR2, SASS6, KCNAB2, H4C14, CFHR4, CKS1B, DYRK3, TSEN15, MFSD2A, TMEM39B, C1orf174, AMY2B, SLC44A3, CSF1, TLCD4-RWDD3, MIXL1, C1orf53, CZIB, RNF220, DNAJC11, TXNDC12, COA7, LRRC7, MRPS21, ARHGEF11, ZNF124, DENND2D, NR0B2, S100A16, LPGAT1, FYB2, BROX, EDEM3, PRUNE1, SFT2D2, ARID1A, GNAI3, CHRM3, TRNAU1AP, SMPDL3B, H2BC21, PGBD5, L1TD1, OR2M5, TSHB, GPR153, SLC35A3, MTF2, FCMR, H2AC21, SYCP1, SETSIP, TIMM17A, CDC42BPA, CLIC4, BNIPL, KIAA2013, S100A6, OR1C1, ADCY10, NRDC, LEPR, SUSD4, CELA2A, LEMD1, KPNA6, VHLL, RAP1A, XPR1, OBSCN, CHD5, TIPE2, RPS27, PBXIP1, DDAH1, AKIRIN1, LELP1, BSDC1, DNAI4, FCN3, NECAP2, CSMD2, PRPF38A, HPDL, RGS8, S100A8, NUF2, PKLR, DAP3, CRYZ, RYR2, RUMY3, USP1, RUMY2, VANGL1, CFHR5, CDC42SE1, NR1I3, FCRL1, THEM5, OR2T12, RCAN3, TNFSF4, TAF1A, NIPAL3, CHTOP, ROR1, VN1R5, NBPF15, PTGER3, ZSCAN20, PRDX6, IL6R, VAMP3, NME7, DEPDC1, FAM110D, POGZ, PLA2G5, CTTNBP2NL, LAMB3, PIGK, LRRC71, MAD2L2, IL10, CD164L2, DPYD, ACTRT2, COPA, METTL25B, LAD1, HDAC1, DCST1, NPHP4, HMGCL, CA6, FBXO6, CTBS, PRDM2, CITED4, AMY1A, ENAH, BMP8A, ATPAF1, NEGR1, RCC1, NPPA, DNM3, AXDND1, FCRLB, DMAP1, JTB, MAPKAPK2, PODN, PYCR2, DHCR24, TIPRL, CASP9, TNNI1, FBXO42, GBP1, DYNLT4, AGO1, LCE4A, PAPPA2, SYT2, RTCA, FCER1A, GCLM, ZMPSTE24, TOR1AIP2, ZNF669, CDK11A, CFAP141, KCNK1, PRAMEF22, MNMIP1, SLC2A7, TSPAN2, CASZ1, ATP5PB, SLAMF6, FMN2, BGLAP, FAM177B, GSTM5, SLC1A7, TCEA3, CD52, RD3, DLGAP3, NDC1, G0S2, LCE1E, CYP4A22, PBX1, ITGA10, NUAK2, COQ8A, BTBD8, FCRL5, SLAMF9, PARK7, PLPP3, VTCN1, VPS72, TFAP2E, NVL, VPS45, KCTD3, DARS2, CTH, SERBP1, PCNX2, PSRC1, WDR47, GREM2, NPR1, SLC25A34, TRAPPC3, RUNX3, AKR7A2, ADAR, TDRD5, FH, MARK1, BARHL2, OR6F1, ZBTB7B, PPP2R5A, UBE2J2, PLA2G4A, DMRTA2, AGRN, DNAJC6, DDOST, SLC2A1, CPTP, RGS1, GDAP2, RAB29, TINAGL1, CADM3, DCLRE1B, PEX14, HENMT1, UQCRHL, POGK, ANGEL2, SPRTN, HIVEP3, CAPZA1, LCE1C, PSMA5, SNIP1, USF1, NBL1, RHOC, ARHGEF16, ZBTB8B, FAAH, C1orf210, H3C15, MNDA, CYB5R5, KDF1, PRKAB2, GIPC2, DR1, YRDC, VCAM1, TGFBR3, PERM1, SPTA1, PRAMEF33, OR2G2, LCE3E, GABPB2, KCNH1, LCE2D, MCL1, DIPK1A, GNPAT, DHRS3, MCOLN3, TMEM69, TPRG1L, ZBED6, YY1AP1, SDE2, SLC26A9, EPHX1, TMIGD3, HS2ST1, RER1, MPZL1, ZBTB17, RNF207, SLC6A17, OLFML3, LGALS8, RXFP4, OR2T3, MTX1, CDC42, TNNI3K, HPCAL4, ASTN1, CERS2, TAS1R2, CATSPER4, CSF3R, PADI3, BCAR3, A3GALT2, MFAP2, OR14A16, PARS2, BMP8B, OPRD1, CLCNKB, RPS6KA1, YBX1, RBM34, PDC, NEK7, IQGAP3, LCE1B, DPM3, C1orf122, SEC22B, PTPN7, SELE, MUL1, CD160, PROK1, WDR77, APOBEC4, CDA, PKN2, UCHL5, PRELP, KCND3, AHCTF1, SLC9C2, GMEB1, B4GALT2, MRPL24, TESK2, TNFRSF25, AADACL4, PPCS, TMEM167B, NENF, ISG15, TCEANC2, DSTYK, BCL9, HSD3B1, ARV1, ZNF695, PRAMEF20, IFI16, ATP8B2, TDRD10, OTUD7B, EPHB2, SH2D2A, LCE2C, TOR1AIP1, DCST2, ZNF593, PLEKHO1, PRAMEF13, PCSK9, ATP6V0B, DYNLT5, OR2T2, CRNN, EPS15, LHX4, RAVER2, CHIT1, RO60, AKT3, S100A4, TSPAN1, GUCA2A, SLAMF8, CLSTN1, RNPEP, GATAD2B, CCDC185, SLC30A1, NBPF20, TACSTD2, FAAP20, RXRG, ODF2L, CRCT1, ST6GALNAC3, SRARP, LGR6, TDRKH, GPBP1L1, SH3BP5L, SRSF10, ACTN2, TEKT2, PHGDH, PM20D1, B3GALT2, ANGPTL3, OR2T8, NUDT4B, C1QB, LY9, ACTL8, UBQLN4, ZMYM4, ZNF362, TAS1R3, ADORA3, CFAP74, SPRR3, ERMAP, C4BPA, MEF2D, SPEN, CENPF, CLDN19, CHRNB2, PYHIN1, SPRR1B, PRMT6, ANKRD65, CFAP107, PLEKHM2, PNRC2, LIX1L, AADACL3, GJA8, PTGFR, LEFTY1, PLA2G2A, LDLRAD1, ETV3L, ID3, PHLDA3, UBXN10, CAMTA1, PTGS2, HNRNPCL1, ETV3, SMG5, CIROZ, STPG1, DCAF8, LCE1A, PRAMEF10, GNL2, FBXO28, NRAS, CHI3L2, CDCA8, FAM78B, MYOG, RERE, CSDE1, CFH, SPATA17, FUBP1, HSD11B1, ATAD3A, MRPS14, TARS2, APH1A, DUSP10, PRAMEF17, LYPLAL1, PPM1J, SLC27A3, H2AC18, C1orf116, OR6K6, NIT1, TAFA3, AURKAIP1, GLMP, C1orf159, SPRR2D, ATP1A2, DDR2, NPPB, TSSK3, CHML, IL20, ZNF436, PRPF38B, MACO1, BCL10, TMEM63A, EFCAB7, OAZ3, ARTN, TPR, ASH1L, PPP1R15B, SLC16A1, WARS2, LRRC8C, CNST, S1PR1, OR10J5, SPSB1, SLAMF1, COL9A2, POLR3C, ACOT11, DVL1, PACC1, WDTC1, CFHR3, OR2M3, POLR3GL, SPRR2F, RPA2, LIN28A, SFPQ, ACOT7, OR2T34, HAPLN2, SPMIP3, UBE2U, SYT11, EPHX4, VASH2, KLHL27, KHDRBS1, LRRN2, PRAMEF6, AK5, LCE3A, NCSTN, VWA1, TRIM67, SNAPIN, SLC30A7, HJV, MTF1, ZBTB8A, SLC45A3, NAV1, MPZ, CEP85, BTG2, CPLANE2, LHX9, PRAMEF4, B4GALT3, CAPZB, KIFAP3, HLX, LENEP, SEMA4A, FCAMR, ADIPOR1, OR2T11, RCC2, FLG, HSPA6, EIF2D, SERINC2, OLFM3, GPR61, BEST4, CD46, UBE2T, ATP5IF1, MIIP, PSMB4, IGFN1, ATP1A1, AGO3, CELA3A, FHAD1, SHISA4, TUFT1, TENT5B, KIF2C, SLC66A1, ACBD3, ANP32E, CRABP2, SHC1, FCGR3B, HPCA, FAM89A, CMPK1, MAB21L3, FNBP1L, OR11L1, CNKSR1, GJB4, KIAA1614, PRDM16, PDE4B, FCGR2A, KIF26B, SV2A, CCDC163, HMGB4, OR14I1, ALG14, RGS16, SHCBP1L, EPRS1, HNRNPU, FBLIM1, MGST3, PLA2G2F, C1QC, ARHGAP30, SNRPE, PTAFR, GPR88, JAK1, HECTD3, LHX8, RGS5, TEX38, RSPO1, AKR1A1, PTPRF, SDCCAG8, TMEM222, PAFAH2, ERI3, S100A12, PAX7, PLEKHN1, MAP1LC3C, ZBTB41, TMOD4, SLC30A10, DFFB, MKNK1, CD1C, VWA5B1, RSRP1, RAP1GAP, LRRC40, DOCK7, KDM4A, OR10X1, ANGPTL7, ESPN, GBP2, GTF2B, INAVA, EPHA2, TNFRSF14, GJB3, ITLN1, KAZN, PSMB2, LZIC, C1orf216, CACNA1E, EFNA4, HSPG2, ELF3, KCNN3, PRKAA2, IBA57, OR2T35, PRAMEF11, EXTL1, LYSMD1, GSTM3, PIGV, FMO5, KYAT3, TMEM59, HAX1, F3, LCE5A, MED8, PGBD2, NFASC, GPHRB, SHE, SCCPDH, SDHC, CCN1, PEA15, MECR, PRXL2B, ELOVL1, FCGR3A, PTGFRN, GNG5, LMNA, CENPS, E2F2, HMGN2, MR1, CLCN6, ARL8A, AKR7L, TTLL10, SLC9A1, RIIAD1, HNRNPCL4, RBM8A, MRPL55, DENND1B, ABCB10, HEATR1, WDR26, PPIAL4A, RGS7, AMPD2, S100A7A, RWDD3, LCE3B, GBP4, TOMM40L, NBPF8, SH3GLB1, ZNF281, NTNG1, ZBTB18, PRAMEF12, SH3BGRL3, GPR25, ASCL5, TMEM81, ZYG11A, NMNAT2, ATP6V1G3, CAP1, TRIM11, RABIF, HES3, SLC2A5, GUCA2B, TRIM62, RBM15, GNG4, C8A, ABCA4, OR2T1, IL23R, KTI12, PRPF3, C1orf167, MORN1, SNX7, CPT2, EIF4G3, CNIH4, CRB1, SSBP3, PRAMEF19, SH2D1B, TMCO1, CAMK2N1, SLC60A1, PLPPR5, ADORA1, DISP3, MANEAL, OR4F5, GPR137B, PHTF1, UBXN11, TMEM51, MYCBP, TEX46, CGN, COP1, SDHB, OR2L2, PUSL1, ABL2, STUM, GNB1, CIMAP2, CCDC30, SGIP1, TBX19, LCE6A, AK2, SF3A3, MIGA1, FASLG, KRTCAP2, C1orf94, TARBP1, TMEM50A, CA14, NHLH2, PEX10, DIO1, DBT, HHIPL2, STXBP3, C1orf105, ACP6, TTLL7, MRPL20, MDM4, VAV3, LCE1D, EYA3, ISG20L2, ATP13A2, ADAM30, C1orf87, IL22RA1, KIAA0319L, ZNF496, NMNAT1, NT5C1A, ASB17, PEX11B, ZNF691, MEAF6, FMO3, CCNL2, AMY1B, GSTM1, TNFRSF4, NUP210L, SYNC, ZNF326, STX6, CELF3, S100A9, ELK4, ZNF684, C2CD4D, FGR, CFHR1, ABCD3, S100A11, PPIE, RPF1, SLC71A1, CDK11B, ARHGEF10L, NUDC, LAX1, CRYBG2, MEGF6, SLC30A2, DNAJB4, ADGRL4, OR10K2, CR1, PPIH, NUDT17, C1orf54, SETDB1, STMN1, IFNLR1, CFAP144, MYCL, UBL4B, OR2L8, CYP2J2, FAM43B, PLA2G2C, PDZK1, RHBG, SPRR2G, CAMSAP2, OR10T2, TTC34, MLLT11, NBPF12, BPNT1, TMED5, OR6N2, MTMR11, YTHDF2, LRRC38, TMEM125, IPO9, SCMH1, IFFO2, IL24, VPS13D, IRF6, CCDC17, OR2L5, PIAS3, POMGNT1, NHSL3, SESN2, AHCYL1, CATSPERE, MMP23B, PLA2G2E, BTF3L4, GLIS1, UTP11, NCDN, RFX5, INKA2, FOXD3, CCDC181, CAPN8, SCP2, LAPTM5, OR2M2, CCT3, ECM1, PRAMEF5, NBPF1, MAP3K6, ZNF644, AHDC1, MYBPH, AKR7A3, C1orf21, USP48, IPO13, EFNA3, PROX1, DAB1, PEX19, ANKRD34A, ITGB3BP, WLS, RSBN1, BRDT, CD5L, UHMK1, COG2, PLCH2, CYP4X1, PLXNA2, LCE2B, IGSF3, AIDA, OR2C3, ZFYVE9, TMEM9, DNAH14, GALNT2, AIRIM, RIT1, COL8A2, REG4, EXOSC10, STK40, WDR64, TCHH, NHLH1, DRC8, CDKN2C, TNFRSF1B, RGL1, LRRC8D, AJAP1
